Paper: PMC8931688
Source: Rummagene, which extracts columns of genes from supplementary tables. Genes are given as human symbols even where the study used another organism, and not in the table's order.

Column: DataSheet1.xlsx-引物-Gene
Caption: Click here for additional data file
Genes (8): HTR2C, MAPK14, TRPM6, SRC, PLCG2, PLA2G4A, ASIC4, GAPDH
